Paper: PMC13638413
Source: Rummagene, which extracts columns of genes from supplementary tables. Genes are given as human symbols even where the study used another organism, and not in the table's order.

Column: v1.xml-Table_4-Gene
Genes (12): ALG12, C8A, CA5A, CD19, CTSF, GAN, HERC1, HNRNPU, LRBA, MLC1, NDUFA12, POLG
